Paper: PMC5886044
Gene lists read by software from the paper's tables and supplementary files (Rummagene). Names were converted to human gene symbols, whatever the organism studied; row order is not kept.

Column: ddw339_supp.docx-1-Gene
Caption: puromycin selection. Puromycin-resistant colonies were selected and confirmed for cassette integration by PCR amplification (**Supplementary Material**)  Click here for additional data file
Genes (8): DDC, FOXA2, NR4A2, TH, LMX1A, QDPR, GAPDH, PTS
